Gene lists read by software from the paper's tables and supplementary files (Rummagene). Names were converted to human gene symbols, whatever the organism studied; row order is not kept.

Genes (18): CCR5, CCR7, CD19, CD27, CD28, CD38, CD4, CD69, CD8A, CTLA4, HAVCR2, ICOS, IL7R, ITGAE, KLRB1, LAG3, PTPRC, TNFRSF9
Column: IH_2300105_Supplemental_1.pdf-0-Antigen

Paper: PMC10916362
